Source: Rummagene, which extracts columns of genes from supplementary tables. Genes are given as human symbols even where the study used another organism, and not in the table's order.

Genes (297): KCNK4, SULT4A1, SACK1D, NELL1, TMEM59L, ZWILCH, HSD17B12, PRIM1, BTBD1, ORC6, RASL10B, ITFG2, PRKCG, UNC79, KIF21A, ZNF329, PIP4P1, ZNF335, PIP4K2C, CDKN1B, MAST1, EPS8L1, USP2, TMEM132E, CALML3, TMOD2, KRTAP5-8, SPATA2, NAB2, GLT8D2, MBD1, VPS35, RTL5, ZNF582, PANK2, C17orf100, RLIM, SLC26A11, CACNB1, SEPTIN5, NAP1L3, KBTBD7, COL2A1, HPRT1, LPCAT4, VAT1, SYT5, ZNF778, ASMT, BSPRY, FBXW5, RBFOX3, CD99L2, MAP1A, ACTR1A, SVIP, MAPK3, RNF34, RIOX1, CCDC92, INSYN1, CDIPT, ENTREP2, NKX1-2, RTTN, MYCBP2, ELAVL1, VPS26B, HNRNPL, APPBP2, ZC3H7A, UBQLN2, AGTPBP1, PGAM5, ZBTB7A, REPS2, METTL22, KCNJ11, DHPS, PTGIS, NTRK3, TEDC2, SHISAL1, PDCD11, SIRPA, FBXL15, RERG, ATP6V0D1, TUBGCP4, TIRAP, PARG, NOP56, ATRNL1, RS1, RPP25, WSCD2, SART3, KLK10, ZKSCAN2, GABRA3, CORO2B, PRMT7, ATF7IP2, PPP1R9B, AKAP10, SCRT2, PNPLA7, SNAPC2, REM2, ARCN1, NEDD4L, HSPH1, TRAPPC6B, PNMA6A, KIFBP, SLC37A4, GRIN2A, CHM, INSM2, PNCK, ADARB1, SYT3, DENND5B, ENO2, DESI1, ARVCF, TPCN2, CMAS, DGKE, CARM1, CACNG1, RALBP1, GPATCH1, ZFR2, GPI, CARMIL2, FBXO33, SPRYD4, LTBP2, IRS2, ZC3H7B, TIAM1, TM6SF1, NF1, ARNT2, CABP7, MED9, ZNF675, ATP23, PARN, SPRING1, PNPLA3, RBBP7, LRRC4B, PLPPR3, CHUK, ZNF556, ANKRD54, OGDHL, SGSM2, NAPB, NEURL4, RBM12, SYT13, CDKN2D, MYZAP, MSANTD4, KRT17, CFAP20, ANKRD26, CLPTM1, SRC, LRRC56, SLC39A9, OPA3, AFF2, EPS15L1, COQ6, MAP3K14, ZMYM3, KIF23, TMEM145, FOSB, PIN1, CBX4, RYR1, AARS1, CENPV, FKBP11, IL17RA, AFG2B, CDH8, SNX32, AP1S2, KCTD14, SLC9A7, TAOK3, ACTR6, NIPA2, SHF, ZIK1, ZDHHC15, TRAPPC2, ZNF324B, ZNF562, PKMYT1, MPP3, RET, RAB3D, SLC7A8, ACYP1, STT3A, RIC8B, TBC1D16, FANCF, STX1B, SYNGR3, TRMT6, NOVA2, OCRL, SACS, KCNH6, NSMCE3, HDIP1, RNF6, CDYL2, LYPD5, ZNF585A, TTC36, PKP3, PVALEF, HS3ST2, NBEA, CEP170B, RPTOR, CAPN5, MOV10L1, RAB26, TDP1, ZNF267, CAPRIN2, SPIN2B, ZNF521, SCAMP5, RBM20, TESMIN, NUP93, MMS19, RCN1, CEP76, TUBB3, CELF4, STK26, FTO, CLTC, AMN1, IRGQ, PNMA8C, NDEL1, TAC3, EEF2K, DNAJC28, AACS, TMEM63C, SULT1A4, PSMD11, EIF4ENIF1, KCTD2, NONO, LIAT1, DNM1L, CHRNA7, ESYT1, NMT1, RNF121, RAB40B, MFSD11, NOMO1, SIN3B, RTN4R, CSNK1G2, LRRC57, SH3KBP1, DUSP3, ELK1, SHD, FBXL16, NRIP3, DPP3, ARPP19, ARMCX5, ARHGDIG, PRPS1, ARHGAP20, POLR3F, TTC39C, CELF5
Column: elife-70779-fig8-data2.xlsx-Raw_enrichment_results-Unnamed_538
Caption: of the adjusted p-value of each term. See also Figure 8—source data 1 and **Figure 8—source data 2**  Enrichment results of the genes in the consensus module (colored ‘turquoise’)

Genes (297): ZNF287, DET1, NAB2, ZNF667, GJD2, TMEM132B, SFXN2, RSL1D1, FZR1, ARSG, PAK1, ZNF830, ARCN1, UTP14A, ZFP92, LIN52, NETO2, NPTX1, TP53BP1, PPIP5K1, PGS1, ATF7IP2, GFRA1, PHF20, KCNH4, RASGEF1A, C11orf68, PRMT5, EARS2, PHLDB3, PANX2, WASHC2A, DNASE1L1, ABAT, DUT, CIT, CALHM1, NSMCE3, DLG4, HNRNPL, DENND5B, CCDC34, RBP5, PARG, IPO7, RTL6, KRTAP5-9, FARSA, ST3GAL2, BTBD2, AFG2B, USP22, PABIR2, TLE5, KBTBD3, FAAH2, RTL8B, ASB2, GINS3, FAM110A, BBIP1, LRRC37B, ANKRD24, MDGA2, NPIPA9, NTHL1, CACNG7, SCML2, DDX6, MPP2, PTPRO, CDR2, CPAP, NEXMIF, CES5A, ARSL, SLITRK1, PDXDC1, FTSJ1, TNPO2, SEH1L, RIT2, AKAP1, SHFL, VSIG10L, ZFP90, VPS35, GLB1L3, GNG13, NGB, PSMC1, ARHGDIA, DHRS11, MAB21L1, MAGEE1, PPP1R12C, PNMA8A, PIN1, BAIAP2, DOC2A, ZNF618, PDE2A, NXPH4, QPCTL, ALDH1A2, CDK8, FBXO22, EIF3L, IL17RA, CRTC1, ZNF48, MAN1B1, CASKIN1, CBLN2, TCP11L1, PTPRT, MNT, CORO1C, HK1, YARS2, CALM3, ABCC8, C10orf95, TLK2, FBXO33, ZNF681, PLEKHD1, MIS18A, DGKH, ENDOV, LEO1, TOM1L2, PLPPR2, ZNF285, SYNDIG1, FXYD7, HS3ST4, CCDC47, ZNF223, ANKRD16, CARMIL2, SIPA1L3, KCTD1, PNPLA3, XYLT2, NSDHL, SVIP, KDM2B, DCC, RBBP9, OCEL1, LCTL, PRR14L, BRMS1L, ARHGEF7, ATCAY, SHANK1, SLC35C1, AHNAK2, SENP8, PFKM, USP35, CDH22, TAC3, PARD6A, SGSH, MASTL, CRHR1, IGHMBP2, ABRAXAS2, CMTM1, ESRRA, ISLR2, GNPTAB, ADAMTS10, CDK5R1, ORC6, ANKLE2, TEF, NECAB2, B3GLCT, DAPK1, TANGO2, NHS, VAPA, SLC68A1, RNF24, ARVCF, NRIP2, KLK10, CHRNA7, FAM234B, PGAP3, RINL, PLCB1, CDK16, ZNF544, CX3CL1, AP1S2, TNK1, VPS53, GAS7, GEMIN7, SCG5, FSD1, HAUS2, ADNP, ZNF671, HDIP1, GART, SCARF2, C12orf75, CWF19L1, MAP7D2, SCAMP5, SIK2, TBC1D24, FMNL1, PTRH2, PGAP6, LMNTD2, RTL5, ARF3, DIAPH2, ESRRB, SUPT16H, CTXN1, ZNF569, CARM1, RNFT2, ABCD2, RLIM, CITED1, WDR88, ARSF, ZBTB45, ANO5, PTGR3, ZDHHC24, PNPLA5, GLS2, SPC24, TMC2, UBOX5, PATE2, CABYR, GABRA3, SPIN3, CLDN6, PPP1R3E, IDS, GRP, R3HDM4, SLC35E4, HYOU1, NBR1, B4GALT5, GLCE, ARMC7, SLC32A1, IGLON5, MAP3K14, CD82, TSC22D3, SREBF2, ST8SIA1, DEF8, SLC16A7, MPP3, MESP1, CBX4, AMN1, THY1, RNF41, QTGAL, OPA3, KIRREL3, ANKRD2, ANO1, PRDM4, PPP6R1, ACOT4, MAZ, CEMIP, TUBA8, TCEAL1, EIF1AX, SLC35E1, RMI2, ZSCAN2, ZMYND19, LRRC56, TUBGCP5, ZNF668, CPNE7, NOMO1, BICD1
Column: elife-70779-fig8-data2.xlsx-Raw_enrichment_results-Unnamed_539
Caption: of the adjusted p-value of each term. See also Figure 8—source data 1 and **Figure 8—source data 2**  Enrichment results of the genes in the consensus module (colored ‘turquoise’)

Genes (297): AQP11, PKD1, TBC1D25, PNMA8B, BAIAP2, HIF1AN, URB1, CACNA1G, TBC1D16, KDM8, ARSF, ZNF213, SLC22A17, ENOX1, MPP2, THUMPD1, DGCR2, CYP1A1, SHD, UBE2I, KRTAP5-7, UPK1A, BCAS4, AMN1, CLEC16A, CDH3, CBX8, NAPG, SHOC2, NEURL1, GGA3, CELF5, PRSS8, TMED8, PVALEF, HDAC5, ASAH2B, TPCN2, SNN, MAFG, L3MBTL1, CTR9, ATP2B3, KL, WSCD2, GOLGA8H, YBX2, RAD51D, INPP5J, TMEM186, DUT, MOSPD1, SLC38A8, RTL8C, CACNA1B, ANGPTL6, OTUB2, HS3ST2, SVOP, PTCHD1, HOMER3, ASIC2, RAP1GAP2, YIPF2, PARP6, FBXO22, SYNDIG1L, SPMIP5, WNT10B, MPHOSPH8, CDH2, ZNF592, FMN1, NSF, PEAK1, PNPLA3, SLC16A8, UBL4A, MESP2, MORN4, ZNF235, NDRG4, R3HDM2, LMNTD2, SETBP1, RRN3, MPND, PPP1R37, RNF121, LRRC37A, SLITRK5, EPB41L1, POLR2C, ATP6V0A1, ZNF521, ZNF239, KCNJ12, MAPK6, RHOT1, GRIK4, CA7, PIP5K1C, BRSK1, CTSF, MAP1A, USP12, CFAP119, ZNF575, UBFD1, KIF12, KCNC1, ZCCHC3, PLPPR2, ZFP28, MC1R, NUP50, SLC2A13, LRP3, SPIN2B, SSTR2, SEC23B, SLC5A3, RAB9B, KISS1R, PARD6A, DACT3, RAI2, SLC8A3, USP11, SYT5, PEX26, ITFG1, WASHC2A, MED26, SYAP1, VSTM2B, METTL15, DEPDC5, CSTF3, SSTR1, MLST8, B4GALNT1, AS3MT, NTRK3, DNAAF2, BMERB1, PTGES3, GNAO1, MAST1, UPK2, GFOD2, PSMD3, CLSTN3, HYLS1, RORA, GSPT1, CACNG8, WNT8B, RAB18, LRFN1, NETO1, ADAM12, CA4, PAK3, CRY2, SLC68A1, CS, C15orf61, ADRA1D, TACR2, ACTR1A, GRIN1, MAP3K14, ACTR5, PNMA1, TLNRD1, JAG2, MBD2, ECSIT, TRIM37, MBTPS2, ANKEF1, CCDC144A, NARS2, ATP8A2, DDX6, MESP1, DCLK1, LIPC, SHISAL1, MAGEE2, KLK7, ZNF814, DBNDD1, TNFRSF13C, TMEM132C, PDXDC1, SREBF2, SBF1, PPP1R3E, RTN4R, ENTPD6, CDIN1, FBXW8, DMWD, DPAGT1, NMRK2, RASSF7, TAFA2, NUAK1, EPB41L3, PCDH19, GH1, RSPO4, ASB8, SHROOM2, EIF1AD, ZNF28, FANCM, TSPAN18, BICDL1, ARL4D, PHLPP2, ATP6V0C, ADAMTS10, ABHD8, GIT2, CDKL5, ORC6, BCAT1, FASTKD5, PPP2R1A, MRM1, NDN, BCO2, IRF2BPL, ZNF180, ZNF711, CKMT1B, SPINT2, ZNF584, RMC1, TMEM62, GRIN2B, ZNF610, BICD1, NXPH4, DNM1L, NOP56, SLC66A2, SCG5, SCARB1, RPTOR, GEMIN4, PLEKHA5, PABPC1L2B, CDIPT, AP3D1, AASDHPPT, CALM1, CYB561, NLGN2, CCDC34, KLHL22, NETO2, SLC26A11, GLB1L2, RHNO1, TMEM185A, ZXDB, CCDC188, CITED1, CALR, PGK1, KIF23, ALKBH5, RHOF, TEX29, RPS6KA4, ZNF317, KCNB1, SCO1, ICAM5, TLCD3B, CDK20, NAB2, PKP2, RNF152, COPS2, ARHGAP36, ARHGEF17, PIGQ, RBM23, MOCS3, FANCF, PARPBP, FBH1
Column: elife-70779-fig8-data2.xlsx-Raw_enrichment_results-Unnamed_540
Caption: of the adjusted p-value of each term. See also Figure 8—source data 1 and **Figure 8—source data 2**  Enrichment results of the genes in the consensus module (colored ‘turquoise’)

Genes (299): CA12, CLTCL1, RTL6, LRRK2, SAMD15, WAC, GLT1D1, CMAS, USP31, TMEM132E, LSM12, CST6, MATK, SVIP, RHBDL3, GDPGP1, FSD1, CPLX3, STS, BLOC1S3, CHRM5, SCARF2, PGP, MAPK8IP1, GIT2, DCTN5, ATRX, EEF2, GFOD2, FBXL19, MARS1, ALPK3, SART3, SLC2A14, CCDC184, DDX25, DGCR6, YPEL2, IL11, RNF121, DDN, SOX1, B4GALT5, ADPRM, FRMPD4, SLC37A4, NBEA, NRG4, TIMM29, CADM1, ARHGAP28, NAP1L3, ZNF610, PHKB, WDR13, ESRRB, ZNF41, DET1, KCTD14, BCL2L10, SELENOV, PTPRA, ZNF821, ZNF441, YARS2, ACACA, RRP7A, FBXO3, SPIN1, PPP1R16B, LINGO1, COG1, SIRT4, EIF4G2, NLE1, NPHS1, FAM241B, SNAP25, STK26, MEX3B, CATSPERG, XRCC1, ARIH1, TANGO6, CIPC, AP1G2, TP53AIP1, BCAS3, TNFRSF13C, PNCK, PDCD2L, HDIP1, ZNF554, ACTR1A, ADRA2A, DOK4, ZNF132, ENDOV, SACK1G, NRXN2, FBXO33, PDHA1, PLD6, ARHGDIA, PPIP5K1, FARSA, NXPH4, AGAP2, HYOU1, PRMT5, PRNP, HS6ST3, IGLON5, PMM2, GDAP1L1, ABCC1, TBCEL, KCNE2, DNM1L, MYADML2, ZFR2, ICAM5, MAPK8IP2, NSF, EDC4, TM7SF3, RASSF7, PDE2A, INSYN2A, ZNF28, PI4K2A, TP53I11, KIF21A, MDGA2, ZNF407, RHBDL1, ZSCAN1, NEURL4, TOMM40, EIF4ENIF1, CARM1, OR13A1, ELAVL3, BRI3BP, SNN, TENM4, CD99L2, B3GNT4, CSTF2, SLC9A6, ZNF74, CSTF2T, ITFG1, RAPGEFL1, RPS6KA6, MAPK3, NANP, BAIAP3, SIRAL2, TSPAN9, SCML2, EEF2K, HSPA12A, DOC2B, MBOAT7, ITIH2, C19orf12, SMIM10L2B, CALM3, C20orf202, HSDL1, CCDC47, COPS2, SEMA4G, STN1, TUBB3, DEAF1, ANKRD29, ANO1, PDPK1, NUDT14, SYNJ1, SFXN2, CHIC1, CBARP, KCNA4, ZNF285, CERK, ARK2C, EIF2S3, G6PD, DDRGK1, R3HDM2, ZNF468, POLR2A, NT5DC3, LIN52, STRN4, SOHLH2, MAP2K5, SEZ6L2, SHISA9, TRPC5, PRIM1, DUSP3, PI4KA, P2RX5, AR, SCN4A, CKMT1A, TTC7B, GALK2, CDH7, GLOD4, ATP2A2, CHRNA7, DDX24, NUDT21, ASB16, ATP6AP1, RASL11A, SLC22A17, B3GAT1, BICD1, NAA20, HIF1AN, RORA, KCNG1, GSG1L, LRRC49, ADNP, SERGEF, SKA3, RIC8B, GOT2, MYPOP, ZC3H7A, ZNF470, TMEM38A, SIPA1L3, PWWP3B, RNF208, ZSCAN29, TUBB8, H4C16, FAM168A, TMEM184B, TIPE1, NOS2, C2CD2L, CES4A, TAF4B, FAAH2, YWHAH, TRIB3, PPM1H, CNNM2, ST8SIA3, SPRYD4, RPRML, PABPC1L2A, SPRED1, PGBD4, RAB26, GRB2, RHEBL1, COL27A1, FZR1, GTPBP3, COASY, B4GALT6, PRSS36, ZNF559-ZNF177, GUCY1A2, RBFA, SNRPN, BRSK1, PIN1, SERP2, KLHDC2, DLGAP4, AFG3L2, RNF6, MESP2, RBBP7, SPTBN2, BMERB1, NPTX1, ADAM21, BAIAP2, TIMM50, HLF, ZNF174, RAD23A, SUGP2, FBXO21, LRRC37A2, CBX4, ASAH2B
Column: elife-70779-fig8-data2.xlsx-Raw_enrichment_results-Unnamed_541
Caption: of the adjusted p-value of each term. See also Figure 8—source data 1 and **Figure 8—source data 2**  Enrichment results of the genes in the consensus module (colored ‘turquoise’)

Genes (296): WASHC2C, TAC3, TNK1, RPS6KA5, SLC2A13, GNG13, SHANK2, ATP2A2, ZNF597, ATP9A, DNAAF2, REPS2, GSPT1, KIF5A, CHP2, IQSEC3, MAFG, SMARCA4, ACSL4, SERINC3, METTL2A, ZNF48, DGKZ, EEF2, TADA2A, ARVCF, SC5D, GABRQ, DACT3, SLC12A6, HCN4, ZGLP1, LNX2, G6PC3, ZDHHC22, SF3B2, SH3KBP1, DPY19L2, PIN1, ZXDB, PEAK1, NAP1L2, NPTX1, SEH1L, ZBTB7A, C17orf75, ZNF324B, ELK1, ALKBH8, NOVA2, TLN2, RASGRP2, SLC9A5, VPS11, ADAD2, HYOU1, AACS, MLX, SRXN1, AP1G2, CORO1C, CASKIN1, RPRML, KLHL22, UNKL, FLCN, ST8SIA1, PGK1, LRFN3, GP6, SHC3, DNAAF9, SCARF2, GLT8D2, PTPRE, EFL1, EPS8L2, TRIM69, THAP10, LZTS3, B9D1, FXYD7, AREL1, CCNY, OCEL1, CYSRT1, DNM1L, TMEM132D, PTPRM, ABCC1, DNMT3B, ARMC6, STX1B, HERC1, TUNAR, EARS2, CLTC, LIG3, BAIAP2, FHL1, CHRM5, NOG, KIF21A, NSF, ITFG1, MPPED2, LIAT1, ARHGEF17, INHBE, CACNB3, USP7, ICAM5, FGF9, SLC27A2, BCAS4, DTWD1, H2AJ, GNB5, ZNF57, EVPL, MARCHF9, CRNKL1, ZNF304, TUBA1B, HINFP, DEAF1, ZNF69, VTI1A, NOS1, IRGQ, SLC25A15, R3HDM2, MAP1S, RHEBL1, ALG8, SNPH, KREMEN2, TOP6BL, MFSD12, SEPTIN3, RFPL2, HAS3, SENP3, PSMC4, SFXN2, JPH4, ATCAY, MPP3, DEF8, EDC4, SLK, KCTD13, BTBD6, RPH3AL, ATP6V1G1, ADNP2, SBK1, SMIM10L2A, RAB6A, PDZD7, GTSE1, FAM219B, DNAJC28, ZNF528, ST8SIA5, KRT222, ARMC7, VCPKMT, ZNF845, TMUB2, PRDM10, PRPS2, CDH24, DOK6, PRDM11, PSMD7, ZNF653, PTGR3, SHANK3, MRM3, NLK, NDRG3, UNC45A, PGBD4, ABTB3, GPC3, PDZD8, ZNF544, TSLIG3B, NTRK3, SNURF, AVPI1, RNPS1, KATNB1, MED21, CSTF2T, DNAJC24, BEAN1, YIPF2, INA, PDK3, SLC2A3, PCSK1N, UBE2S, CCNE1, DCLK1, NACC1, AHSA1, VSIG10L, SEMA4G, SIAH3, SLC23A2, SHROOM2, TASP1, ZCCHC12, CAMKK1, CDON, CDK8, IDH3A, NAP1L3, GNB1L, TXNDC11, EFNA2, DPF1, TIMM8A, CNNM2, YWHAH, OGFOD1, CAPRIN1, RAC3, PACSIN2, TOP1, N4BP1, ZMYND11, IL11, PJA1, MRTFB, CABYR, SKOR1, IRF2BPL, CELF2, CDKL5, LDHC, GALNT18, TAFA5, PHKB, RUSF1, KCTD1, ZNF468, GDPGP1, GLS2, TOMM40, ESRP2, PDE2A, CHAF1B, F7, KPNB1, ARHGAP44, NOMO3, CCDC34, KCNJ4, MARK4, CALR, SNAP29, CLPTM1, GDI1, PRMT8, CERK, GH1, TINCR, GAREM1, MPND, DKK1, VPS33A, TUBGCP4, PVALEF, NEDD4L, NPAS1, ANAPC7, HNRNPL, ANKRD42, COL13A1, CKMT1B, PDZD4, MED6, LRFN5, OXGR1, LRRC37A3, PKP2, CDR2, CNTN1, RASL10B, GATC, DIAPH2, ZPR1, SGSH
Column: elife-70779-fig8-data2.xlsx-Raw_enrichment_results-Unnamed_542
Caption: of the adjusted p-value of each term. See also Figure 8—source data 1 and **Figure 8—source data 2**  Enrichment results of the genes in the consensus module (colored ‘turquoise’)

Genes (295): UBXN6, CACNA1H, TANGO2, KRT23, FXYD2, USP31, USP35, PPIP5K1, RASGRP1, DOC2A, SYNE4, GLG1, EPS8L2, WASF3, PIP4K2C, DKK1, L1CAM, RAB12, DHRS11, TIMM29, PPP2R1A, CBLN1, SYT13, SIRPA, ZFYVE27, ELMOD1, DCLRE1A, FBXO27, ASMTL, UBFD1, PNMA8A, RFPL2, TXNRD1, MAPK8IP3, TTLL1, RS1, PCDH19, GSTO2, KRAS, KICS2, APLP2, IER2, AS3MT, FSD1, METTL15, ZBTB7A, ESRP2, NOMO3, DNAJA4, CDS2, CRIP2, GABPB1, PHKB, SLC25A42, EBF3, ELAVL3, LDOC1, BABAM1, INSM1, SIM2, SCRT2, PLA2G15, RPP25, SLC7A8, BAIAP2, CABP1, GPR68, ATP6V0D1, AGAP4, RPS6KA6, GLA, NALF2, ZFP64, PAK3, ANAPC7, SHISA9, DSN1, MESP1, CDKL1, PNMA6A, DPAGT1, ARMCX1, ZC3H7A, MPP1, RAD23A, PROSER3, CYP27B1, TTC19, TMEM97, RIMBP2, ARHGEF9, ADPRHL1, YARS2, ALG12, SYTL2, TSHZ3, ARL2BP, C2CD4C, CKMT1A, ZNF749, ABCG4, ZNF563, RNF112, GABRB3, PPHLN1, MED9, PSMD11, PTPRT, USP47, CIPC, LIAT1, FLT3, SLC12A6, TUBB4B, SLC35A2, SLC26A11, NIP7, BICDL2, TCF20, ERC1, TAB3, ZNF711, SFXN3, PRPH, TBC1D25, NGB, TPM1, NLE1, PNMA8C, ATRN, RNMT, GIT2, GLRA2, PARP11, DIAPH2, CDH2, TBC1D22A, VPS11, NDUFAF5, KRTAP5-9, HROB, GEMIN4, CMTM4, PDCD11, CACNG4, LPCAT4, CORO2B, ATP8A2, GATD1, FAM168A, ZNF69, G6PC3, IFT38, JPT1, CLPTM1, TTC9, ASXL3, ACYP1, JPH4, DNAJC24, DDRGK1, ZNF324, NPTXR, SPINT2, MATK, ATP6AP2, CA4, SENP8, ALKBH1, PDHX, INHBE, GALR1, FDX2, ZNF774, FXR2, KIF21A, UBE2G1, CPEB1, ZNF546, RUNDC3A, SPTY2D1, ZNF668, TMEM132C, NPTN, GEMIN7, CYB561, FASN, PACS1, HTR2A, CSNK1G1, PI4KA, RTTN, TAF4B, FOSB, SHFL, ABCA3, ZNF248, SORL1, SLC7A4, PPME1, PDZD7, UBE2L3, SCML2, SENP3, ZNF689, CACNG3, RIMS4, MAP7D2, FKBP11, MARS1, SULT1A1, CEND1, CTIF, ARHGEF17, UPF2, RCCD1, MAP3K10, ERVK3-1, ZWINT, MAP1LC3A, LYPD5, CARMIL3, DIP2C, TBKBP1, NAB2, ZNF628, CHRM4, NOTUM, C14orf132, BMAL2, GPN3, PVALEF, CACNG5, DGKE, KPNB1, KRABD5, GRIN2A, USB1, CACUL1, KLHDC2, KSR2, TIMM22, GART, CCNA1, AIFM2, PGBD4, PRKCG, DUSP14, INA, SYN3, MYO5A, RDH13, FOXJ2, CCDC62, RPUSD4, RCN1, CHIC1, GALR2, PRDM4, TUBA1B, SORD, WBP11, LONP2, LRRK2, MLST8, RETREG3, ARHGDIA, INSL3, CKS2, MAP4K2, ADNP, ZNF534, SH3KBP1, MYADM, HPRT1, CLCN4, MDGA2, BBC3, PARN, PLK5, PGRMC1, ABCD2, SAFB, STRN4, GRP, KBTBD6, RTL10, PTGES3, SYT12, RAP2A, TAFA5, MEAK7, ZGLP1, ZNF77, TMEM268
Column: elife-70779-fig8-data2.xlsx-Raw_enrichment_results-Unnamed_543
Caption: of the adjusted p-value of each term. See also Figure 8—source data 1 and **Figure 8—source data 2**  Enrichment results of the genes in the consensus module (colored ‘turquoise’)

Genes (295): DUOX2, TMED8, KRT17, SLN, DPAGT1, SHC2, ZNF267, TRIM69, CARMIL2, VCPKMT, ZNRF1, FXYD6, FAM110A, LARGE1, TNFRSF11A, AMBRA1, ENDOV, CFAP119, FJX1, GGA3, SLC25A15, MARS1, NPIPA9, MPND, MEIS3, CRABP1, SCARF2, KCNN1, LRRK2, ATF7IP2, RCN1, DMXL2, FBXO22, RSL1D1, SPNS2, KLC2, TUBG1, PIM2, PCDH19, ICAM5, GATD1, SLC12A6, USP10, ASB16, ZKSCAN2, FDX2, REXO1, C2CD2L, MACROD2, TCERG1L, ESCO1, MSL3, AHSA1, ARMCX1, TERF2, PGP, ATL1, KAZALD1, GJD2, CHP2, IPO5, ABHD8, LRRC20, LARP4B, CALHM1, KIRREL2, ZNF653, SFXN3, TLE6, FSD1, TIRAP, RNF26, CBLN2, DHRS2, GID4, TLCD3B, TBKBP1, MMP15, ALG12, NECAP1, ARSG, WSCD2, TTLL12, HEATR3, CDC25B, KBTBD7, RNF121, GDPGP1, ATRNL1, SRSF6, KLHL42, SHROOM2, NOMO1, ASTN2, SP6, MTUS2, DKK3, KCTD1, RS1, EID2B, RAE1, EFNB3, CENPV, RASL10B, APPBP2, ME3, TM7SF3, ATCAY, NLRC3, DIRAS2, TRPC5, TOM1, SLC35C1, ZNF584, HDAC5, DNASE1L1, FSCN2, MRTFB, PPP2R5B, HERC1, PACSIN2, CA7, FKRP, SLC25A22, HSD11B1L, TPSB2, FAM216A, YIPF2, GPN3, PABIR2, TMEM132E, KIF5A, NOL4, CBX6, ZNF549, DMWD, BUB1B, SOCS7, CCDC106, TIMM8A, PLA2G15, CCDC88C, CACNA1A, XK, MYO5B, LRRN4, MAPK1, CNTN1, TCP11L1, GGT7, GPRIN2, WNT5B, P4HA3, SEMA6B, DACT3, FAHD1, DNAAF2, SMARCA4, ZNF563, PPP1R37, PDCD11, MTCL1, ARMCX3, GNS, BOLA2, ABR, N4BP1, RAB6A, ATP2A2, EID3, SNAP29, SLC7A6, NARS2, DCUN1D2, CD276, SLC16A2, MRPL10, PDYN, UBE2D1, PRIM1, KCNG2, MRM1, YWHAB, SLC47A1, KCNA4, ARF3, SEC61A2, ASB12, TTC9B, GLT1D1, SEPTIN6, NRXN3, RAC3, ZNF468, SARM1, SLC5A3, CLIP3, MAP3K9, ADAMTS8, DNAAF9, APMAP, ABCB9, PRSS36, NPIPA7, RFC5, CACNG4, PLD3, PTPN5, UNC119B, PPP1R3E, CSTF2, UNC45A, CEND1, TMEM191C, PRC1, ZNF213, EIF1AX, NKPD1, ACE, UBASH3B, VPS53, GABRA5, LPCAT4, DOC2B, PRPH, AFF2, SORCS3, RERG, CYP24A1, BRCC3, NSMF, MAFG, FAM168A, GSKIP, MMP17, SYP, ARVCF, AP3B2, GPR12, KCNH3, RBBP7, PANX2, EPS8L1, CNNM2, SLC43A2, ZNF223, PARP6, CCNF, PKP2, TEDC1, ATP2B3, EIF3A, ANKRD27, CATSPERG, WDR76, CCND2, NUDT15, ATP9A, DHPS, ZNF25, SFRP5, RNF6, FAM171A2, AKAP1, ZCCHC3, PDHA1, DIAPH2, ESRRB, CSNK1D, RNF157, CACNG8, CPNE6, B4GALT6, MTFMT, IER2, HAPLN4, PVALEF, CALM3, KLHL34, HLCS, PRICKLE1, FXR2, KRABD4, NXPH4, METTL1, ZDHHC22, CX3CL1, ARPP19, EARS2, ANKRD24, SRC, GRK2, SLC2A13, ZWINT, DLG3
Column: elife-70779-fig8-data2.xlsx-Raw_enrichment_results-Unnamed_544
Caption: of the adjusted p-value of each term. See also Figure 8—source data 1 and **Figure 8—source data 2**  Enrichment results of the genes in the consensus module (colored ‘turquoise’)

Genes (299): DCAF11, KAZALD1, CSTF2, STK24, MEIOC, ANKRD29, C12orf75, SLC43A2, ZNF416, CHAMP1, ZFP1, PPTC7, SYT15, MADCAM1, SPOCK2, LGMN, TRIM32, EPX, PDE2A, AR, FBXL14, PARN, CDK16, BAIAP3, CNKSR2, CDC123, NEURL1, CHRNA5, GLA, POLD3, KBTBD6, RNF113A, P2RX6, SLC22A17, ARMCX5, TOX3, ANAPC7, NIPA2, NTHL1, TMEM132D, GFRA1, REPS2, PYDC1, RALBP1, MYBBP1A, CCDC91, TFAM, ZNF33A, ZNF845, GRB2, PRSS8, TM6SF2, SAMD15, KCNJ1, AFG2B, ZNF441, PRMT7, PRPS2, HROB, MYZAP, KCNH6, PCSK2, TMUB2, WDR37, AARS1, ARIH1, SDR9C7, ANKRD13D, TOMM34, BAIAP2, PRKCG, INO80C, DOK5, NPIPB12, CBLN1, ZNF285, RTL5, INA, CPNE6, EPN1, PIF1, SSTR2, IDS, WSB2, KIF23, CBX7, GABRG3, DENND6B, MTRFR, ZNF774, FSCN2, RNPS1, RTBDN, DRG2, YPEL1, GEMIN4, PNPLA7, ULK1, EFNB3, B4GALNT1, TENM4, DYRK1A, MBOAT7, MCAT, RAB22A, GNAZ, MYPOP, RLIM, GSPT1, PRPF40B, GPRASP2, CES3, PRICKLE1, FAM216A, SYT5, SP6, ZSWIM4, MPND, TANGO2, DDA1, PPP1R3F, CFAP20, LPCAT4, ATG13, SPPL3, SLC35F2, RAB40B, VPS33B, MAP7D2, SLC8A2, SPTBN4, SORD, LRRK2, KCNAB3, NGB, SLC25A22, ALKBH6, CCDC144A, KLHDC2, ARHGDIA, PARD6A, MPPED1, NPIPA9, MSL3, BTRC, TCP11L1, PRPSAP1, TIGAR, SV2B, P4HA3, HAP1, AKAP10, STK35, ATP23, PNCK, ARMCX3, NMRK2, PANX2, RILP, TEKT5, PEAK1, DYNLT3, ZFP64, PRKCB, IRF2BPL, TIMM29, RAB39B, CSTF3, CACNG1, STRN4, UBXN6, LDAF1, PIK3R2, M6PR, BMP2, SPTLC1, USP2, CNTN1, NIN, BCAS3, BMAL1, GGN, GDI1, SLC7A1, RAB6A, SCRT2, PDXDC1, STOML1, PIP4K2C, MBD1, NOTUM, TBC1D30, G6PD, TEDC2, SLC66A2, AP5S1, SLC32A1, BLOC1S3, LONP1, ALKBH1, SEL1L, LRRC4C, ZNF529, NETO1, BTBD1, KIF21A, CALHM1, ARL14EP, FNDC3A, DISP2, ASXL3, GNAO1, TP53TG3D, CNIH2, VWA8, CHRNA3, CHAF1B, DUS1L, SLC7A6, SIPA1L1, GRK5, GGNBP2, EPOP, OTUD5, UBE2D1, MAPK3, TRIM69, PUS7L, PTCHD1, AP2A2, CRY2, TDRD12, SART3, HINFP, TUBG2, SORCS1, MBTPS2, VPS53, KLF16, MRPL10, MOV10L1, NKPD1, DHPS, RASD2, ZNF830, CDK8, ARHGAP35, USP12, JHY, ATRN, DACT3, SLX4, NAALAD2, PNPO, CDCA5, ZNF546, PLD3, GOLGA7B, KIF5A, PPME1, RTL8C, OPCML, R3HDM2, CELF5, CDIN1, PPP2R2D, ZCCHC2, RIMS4, MMP24OS, ZDHHC13, ELAVL3, CIAPIN1, ENTPD6, SOCS7, SHD, UBFD1, ZNF324B, C2CD2L, GJD2, TIGD7, PDCD7, PTPRO, VRK1, CEND1, LYSMD2, PCDH19, CDH2, HTR2C, RCCD1, SCN4B, TIPE1, RSPO4, SPATS2, KDM8, PDE4A, WNT10B, MED21, KIAA0513, CDKL1
Column: elife-70779-fig8-data2.xlsx-Raw_enrichment_results-Unnamed_545
Caption: of the adjusted p-value of each term. See also Figure 8—source data 1 and **Figure 8—source data 2**  Enrichment results of the genes in the consensus module (colored ‘turquoise’)

Genes (294): NOMO1, SBNO1, RBFOX2, ACLY, SIM2, TMSB15A, PNPO, LIG3, SMPD3, USP11, WFDC2, GSE1, TNPO2, KCNAB3, UBL3, UBXN6, CHRDL2, SEMA6B, SLC7A4, SBF1, NELL1, NEURL1, VPS26B, P4HA3, RASL11A, MGAT3, TVP23A, UBL4A, ZNF229, RADX, GSG1L, NFE2L1, PDCD11, BTRC, BMERB1, CRTAC1, AHSA1, DDN, CDH7, RAB3A, FLRT2, GEMIN4, LILRB5, ALOX12B, ACTR5, VCPKMT, CDKN2D, PSMD12, TTC9B, SLC25A22, HNRNPL, UNC45A, PPME1, MBD2, FBXO3, CHORDC1, SMIM10L2B, NPAS1, VAC14, SLC9A5, TMEM117, TRAPPC2, PANX2, CDADC1, DHRS11, TSPOAP1, CKAP5, PLD6, ACOT9, USP27X, RAC3, ZFP28, THAP11, BBS4, SHISA9, PIP4K2B, TTC39C, DNAJC24, NAPG, AURKA, SULT4A1, PFKP, STN1, RBBP9, B4GAT1, CYP2A6, ENTREP2, PJA1, BTBD10, HIPK4, CAMK1D, DPYSL4, ZMYND19, MMP17, FOXRED2, SLC25A41, NUAK1, ZNF843, KPTN, RAB26, TMEM74B, PGM2L1, ZNF33B, CRYM, PIP4K2C, KCND1, FZR1, MAGEL2, NOTUM, YEATS4, ANKRD42, BLOC1S3, GDE1, TFAM, ZNF48, RORA, GJD2, ATP6AP2, FERRY3, RACGAP1, ZBTB45, ARHGDIA, GPN3, MOCOS, SEL1L, PDK3, DCAF11, CYP1A1, PTCHD1, POLR2C, ABCA3, LRRC49, ATXN7L3, GTPBP3, TRIM9, NOP56, UNC119, HCN2, ZCCHC12, PARP2, VPS51, SVOP, CUX2, ZNF174, UNKL, CSNK2A2, HINFP, SMARCA4, NUDT21, CLIP3, PALM3, GPRASP1, THY1, TAC3, TMLHE, TTLL12, OPA3, B3GALT5, MEIS2, FAAP24, COG1, PHYHIPL, MTFMT, TAFA2, ALKBH5, PLCB1, EEF2, TIMM22, PPP6R1, GNAO1, ZNF280B, FKRP, VAPB, TMEM97, RPGRIP1L, CAMKK2, FAM110A, YWHAB, RASGRF1, ST8SIA2, PTGR3, DPCD, MICU1, YPEL1, CACNG3, BCL11B, API5, B4GALT6, MAPK8IP1, ZNF667, BMAL2, ADAM11, KBTBD7, JPH4, SMNDC1, BRINP1, KCNH3, SLC30A4, MPZL3, TM9SF2, ARHGEF25, DGKH, FRMPD4, TAOK3, RPA1, SLC2A13, MAST1, SPMIP5, ZIK1, DUOX2, LENG9, TMOD2, CD99L2, ZNF69, CSTF2, ARHGAP35, CIPC, PUS7L, SV2B, VPS35, ABCG4, DDX10, MUC6, PPP1CA, GABARAPL1, RNF24, ARHGEF17, MAZ, ADISSP, PPTC7, ATL1, TRIM72, AP2A2, FASN, RAI2, PTPRS, NEXMIF, TMUB2, NLRP2, ZNF331, IARS1, EPOP, INPP5F, TRAP1, RPUSD2, INHBE, ZNF441, TLK2, ZNF382, IPO4, CACNA1C, RGS6, DCTN5, CSNK1G2, UBE2O, BEX1, TMEM185A, WASF3, PNMA8C, ST8SIA1, PLCXD1, SCN4A, BCR, RBFA, AKAP8, CNTNAP1, RAE1, AGAP2, CHGA, VAT1L, TBC1D24, FSD1, QTGAL, FSCN2, GLTPD2, PDZD4, HSPA8, IDH3A, TMEM255A, TMTC1, RTN4R, ZSCAN2, PYGB, PTPN20, IKBKG, EVPL, PPHLN1, SP6, MMP24, NOL4, CITED1, CILP2, PUS1, HACD3
Column: elife-70779-fig8-data2.xlsx-Raw_enrichment_results-Unnamed_546
Caption: of the adjusted p-value of each term. See also Figure 8—source data 1 and **Figure 8—source data 2**  Enrichment results of the genes in the consensus module (colored ‘turquoise’)

Genes (293): MARS1, SPAG4, AP2A2, GINS3, LRFN1, GRIPAP1, CYGB, PAK5, RBBP7, ZDHHC15, CASK, USP12, GNAZ, PDXDC1, CDKL1, AP3D1, SEMA6B, RAB22A, MUC6, RNF26, CACNA1I, ADCY9, KLHL33, ZNF597, RASGRP1, P4HA3, ZCCHC3, SLC2A11, CLMP, FLCN, ZNF549, TPM1, ADCYAP1, ZFP28, RHEBL1, SPRED1, SLC25A23, CACNG8, CLCN7, ZNF74, CD99L2, OTUB2, CCDC3, FGF8, ZNF41, QPCTL, FOXK2, PPP1R16B, RAC3, RAB37, CYB561, PBX4, ORC6, PHLPP2, CUX2, RCCD1, CHRDL2, EIF3C, FAM216A, ANO5, AFG2B, CAPRIN2, ZNF529, ARHGDIA, SLC24A3, STK35, PCCA, GALC, GPRASP1, GPRASP2, SLK, TOMM40, PRDM15, PNPO, LASP1, GAREM1, CDC25B, CALR, RAD51, UNC13A, BRAP, RGS9, ZNF69, NAPA, GALR1, CACNA1B, CYP46A1, CASKIN1, GNAL, STN1, ABCG4, RDH13, FAM168A, SLC29A2, RUNDC3A, MARCHF9, CARM1, KCTD1, NSDHL, DCAF4, CCNF, FTO, CPLX3, LRRK2, ZDHHC22, FLRT2, MPND, DUSP5, GALNT9, GNAS, C2CD5, WDR88, DNASE1L1, DPH1, PRICKLE1, DOK6, TJP3, PITRM1, ENOX1, CNNM1, HSD17B12, RUSF1, PDCD7, CYP2A7, NELL2, ZNF385C, TMEM25, PNPLA5, ADGRL1, THUMPD1, CLTRN, MIEF2, PRPF40B, TINCR, UBE3B, MPPED1, VSTM5, SSBP4, EIF2S3B, PALM, UBE2L3, GINS1, ST8SIA3, RCN1, MAPRE2, ACACA, CCNP, NIN, CENPP, STK32C, DNAJA4, TACC2, AMFR, RNF157, THAP10, MAPK6, FBXW2, MARK4, SHC2, CRK, MTRF1, CDYL2, GMPR2, ZNF843, LRRC28, EEF2K, FLOT2, ZBTB7A, BICDL1, ACOT9, PIP4K2B, GRIK4, POLR3B, CALHM1, YPEL2, MADD, EIF2S3, KPNA3, GRIA3, DKC1, NUDT10, NLE1, DGKZ, CSTF1, NAB2, SYT15B, NPAS1, NSMCE3, ADRA1D, LRRC36, ALKBH1, FAM174B, ALPK3, FKBP4, ULK1, CLEC16A, AP1M1, NRXN3, PITPNM1, PPM1H, DLG2, CAPRIN1, MAP2K1, TOLLIP, SPC24, MAPK1, KATNAL1, ABR, SPTBN4, CCDC6, HSPA12A, RTBDN, TOMM34, PRRT2, PABPC1L2B, SNURF, PNMA8B, UBE2Z, BRSK1, FLT3, BMS1, FAM171A2, SCML2, KPNA2, RAD51AP1, HCN4, ZNF875, COPB1, RNF34, C11orf87, RSPO4, FHOD3, PHYHIPL, SHANK3, CACNG2, MCU, MAFG, SHROOM2, CHP2, SEPTIN6, KATNB1, ZMYM3, ZFP90, ABCC1, CDIN1, BRCC3, TMEM117, ST8SIA2, TMPRSS6, KPTN, PTPRS, MRTFB, ANKRD34C, KCNMB4, XRRA1, ARHGEF25, UNC119, DYRK1A, MAPK8IP2, HES7, PTPRA, ACOT8, TIMM8A, DPCD, HEXIM1, ZNF689, FBXO31, PGM2L1, MINK1, ZNF563, BECN1, ZNF530, TXNDC16, EDC4, DDX55, THYN1, DTWD1, ZNHIT2, RNF128, CARMIL3, SPRY3, TMED3, FASN, VAMP2, SMIM10L2A, XK, ZKSCAN2, ASIC1, GDE1, ATP6V0C, OGFOD1, TP53AIP1, KLHL42
Column: elife-70779-fig8-data2.xlsx-Raw_enrichment_results-Unnamed_547
Caption: of the adjusted p-value of each term. See also Figure 8—source data 1 and **Figure 8—source data 2**  Enrichment results of the genes in the consensus module (colored ‘turquoise’)

Genes (292): TADA2A, ZNF365, PDPK1, DENND5B, MEIS2, ZNF821, FSIP1, CHRM4, NECAB2, NEDD4L, REXO5, USP2, SLC9A6, PLD3, ZFYVE1, PRPSAP1, PARN, SLC23A2, FAHD1, OPTN, MADCAM1, LASP1, NUMBL, GNAO1, PRC1, TXNDC16, ECD, MAP1S, DBF4B, KIF5A, RIC8B, RBM20, ATP6AP1, TOP1, CLPTM1, COASY, GALC, TUBB8, BORCS5, ATL1, LYSMD4, ZNF416, SGSM2, FBXW9, CACNB1, VWA8, ADSL, PDHX, DLEU7, TPBGL, DYNLT3, MYADML2, PORCN, TINCR, ARHGAP32, ZNF382, ELFN2, DNAAF9, EPS8L1, ACE, MLST8, PANX1, REPS2, LRP3, FGF14, SLC9A7, ZNF470, NUP93, RASL11A, NRSN2, PLCXD1, PPM1F, MINAR1, EIF2S3, GOT2, ANKEF1, NXPH4, PMEPA1, LCTL, DRG2, TMED3, KRAS, YIPF2, ZNF878, C20orf202, FOSB, SULT4A1, HEXIM2, ULK3, GABRQ, DMWD, LANCL3, CFAP119, CELF1, RRN3, ZNF208, PAK3, C17orf107, CHMP1B, ATRX, UBE2Z, SPOP, SLC5A2, PPTC7, CPNE6, NTRK3, BEX1, JSRP1, GATC, PRDM15, APPBP2, MAPK1, ADORA2A, ARHGAP20, ASMTL, PRKCB, CORO7, FANCF, B4GALNT1, NOMO3, TMLHE, INSM1, TUBA1B, BBC3, PLEKHA1, XIAP, EDN3, SLC35E1, TIMM50, CHRNA7, B9D2, PDZD8, CATSPERG, SHANK3, CACNG5, CDIPT, PIP4P1, CNTN1, ZNF134, GRAMD1B, MISP, HDIP1, PNPLA3, ESRP2, PHOSPHO1, PUS1, ZNF484, MPP1, CREB3L3, BRAP, ARMC7, SEZ6, HS3ST4, KCNG2, NONO, DUS1L, USB1, HSD11B1L, PNCK, MLLT1, REX1BD, VAPB, PTHLH, SLC1A6, GABRB3, PWWP2B, ARCN1, RPA1, CCDC6, VAMP2, DACT3, CDKL5, ZSWIM9, AP1S2, BOLA2, ZFR2, ZSWIM3, EPB41L3, CYP27B1, C14orf132, TGM1, DTX1, TMEM117, GNB5, POLE, TEDC2, AP2B1, CELF4, NR2E3, SERP2, ZFY, NEURL1, HCCS, CSTF3, SEMA6B, JMJD6, GSTO2, PTGR3, WDR4, PPP1R12C, ARSG, IL11, RANGRF, GLA, CRK, FAM171A2, NPTN, NEU3, ACAD8, BRSK2, CD82, GCHFR, GABPB1, HSD11B2, RMI2, LRRC28, TTC8, SYTL2, NPAS4, GPR137C, FARSA, ASXL3, KCNIP2, SCARF2, ITFG2, RAB6A, RBM12, RADX, LETMD1, POLD3, PVALB, SLK, PDK3, RHOF, GPR176, EVL, ACY3, CCDC120, ZNF267, MUC6, DHRS13, CAPN1, AKR1E2, RAB40B, SACK1G, UBE2L5, SLC7A1, TMEM63C, CHUK, XRRA1, PABPC1L2A, TOLLIP, SLC38A1, CHRNA5, UPB1, SLC30A4, IFT38, RAB3D, RAD23A, INO80C, TUBB4A, MAGED4B, NANP, TBCEL, CCDC92, SYS1, MBOAT7, AP5S1, NBR1, NOP56, KCNA5, CALCA, PTPRR, FAM174B, TMEM255A, MAPK8, CA12, RAB14, NELL2, CDH2, GIT2, FGF8, POLR3E, RNF26, CSNK1D, FAIM2, GPRASP3, RET, JPH3, DPY19L2, CDH3, SEL1L
Column: elife-70779-fig8-data2.xlsx-Raw_enrichment_results-Unnamed_548
Caption: of the adjusted p-value of each term. See also Figure 8—source data 1 and **Figure 8—source data 2**  Enrichment results of the genes in the consensus module (colored ‘turquoise’)

Paper: PMC9005191 (part 57 of 167)
